Gene lists read by software from the paper's tables and supplementary files (Rummagene). Names were converted to human gene symbols, whatever the organism studied; row order is not kept.

Genes (22): CD180, ZNF691, HPS3, STBD1, SIRT4, CCR5, METTL13, ZNF74, GNL1, ERCC4, SOWAHD, GPR68, ANKRD50, PARS2, RIMBP3, KMT5B, NAPEPLD, HOMEZ, ZNF2, TIFAB, KCTD21, PTGER3
Column: JCMM-24-7254-s001.docx-1-mRNA
Caption: DElncRNAs (lnc‐ILK‐8:1, lnc‐ACP1‐1:1, lnc‐OTX1‐7:1, lnc‐SLC35A3‐1:2, lnc‐MREG‐3:1, lnc‐DCAF17‐5:1, lnc‐ATP48‐1:2 and lnc‐RCAN1‐6:1) among the DElncRNAs (Table **S1**)  Table S1‐S4  Click here for additional data file

Genes (21): TIFAB, CDKN2B, KCTD21, ZNF780A, NAPEPLD, PIGV, KMT5B, ZNF616, ANKRD50, GNL1, GPR68, TNFSF14, ZNF232, THNSL1, VIRMA, ERCC4, RAB3GAP1, HOMEZ, CCR5, RIMBP3, GIMAP8
Column: JCMM-24-7254-s001.docx-1-mRNA_1

Genes (19): CDKN2B, GNL1, STBD1, ANKRD50, METTL13, ZNF780A, VIRMA, KMT5B, NAPEPLD, SOWAHD, CCR5, SIRT4, GIMAP8, HOMEZ, GPR68, HPS3, KCTD21, TIFAB, ERCC4
Column: JCMM-24-7254-s001.docx-1-mRNA_2

Paper: PMC7379024
